Gene lists read by software from the paper's tables and supplementary files (Rummagene). Names were converted to human gene symbols, whatever the organism studied; row order is not kept.

Genes (427): CCR5, SLC24A3, PLAAT3, TMED9, CMC1, LEF1, LITAF, SLFN12, KIT, ACP5, SELL, ITGB1, B4GALT1, B3GAT1, SIGLEC1, QPCT, SEC14L2, TNFRSF1B, SP140, HLA-DQA2, SURF4, IL18BP, KDM5B, MGAT3, JAML, BCL11B, FASLG, IRF4, IER3, BMP7, XCL2, PRF1, SLC11A1, LAG3, IFITM2, SH3BGRL3, SH2D1B, ATXN1, MAFB, CXCR2, PRKCB, SYTL3, EOMES, CDHR1, ARNT2, MCTP2, CDHR3, MTFP1, SLC20A1, GZMA, KRT86, CYBB, TPST2, TNFSF8, TNFRSF10A, TTN, STK16, SRGAP3, APOBEC3C, THBS1, GFOD1, PSD2, IRF8, CCNH, IFITM3, FCRL6, RBPMS, LSP1, CD3G, TNFSF10, IL32, TSPAN31, RRAS2, COL5A3, PLEKHB1, CXCR6, CTNND2, CD74, NLRP3, HSPA1A, KLRC2, TMEM176A, PTPN22, LILRB4, CD84, KIR3DS1, GNLY, CLIC3, KLRF1, LBH, PTPN4, GLUL, GPR34, PKD2, CD2, LYST, CYRIA, ACTN1, KIR3DL3, APMAP, AGTRAP, PCSK7, SAMD3, IL18R1, DUSP14, CD200R1, CDH1, GLIPR2, KLRK1, KIR2DS1, PXDC1, CRYBG2, KIR2DS5, APOC2, ITGA5, NAA50, SOCS3, GABBR1, CENPM, CD28, DNAJB1, HEMK1, SLAMF7, SLF1, GBP5, FBLN7, SIT1, CYTIP, TBX21, ZBP1, KLRF2, MID2, TXK, ASPM, PPP1R2C, CD63, ITGAX, CALM1, KLRC3, ID3, VWF, RUNX3, CD8A, SLFN12L, UPP1, MT1F, LTA, HOPX, NKG7, LILRB1, SOD1, C12orf75, RASGRF2, TBCD, FGD5, ANXA2, LGALS1, CD5, VEGFC, NCR3, JUNB, NMUR1, CD27, GTF2IRD1, HLA-DQA1, LILRA3, PLP2, CXCR1, CASS4, APOBEC3G, TGFBI, RAMP1, GPR171, PLA2G6, GLIPR1, CTSW, FKBP11, BCL2L1, ANXA5, ZNF331, PYHIN1, ADAMTS17, METTL9, RASD2, GNPTAB, GPNMB, ADTRP, ITM2C, HRH2, OASL, IL1RN, FCGR1A, ZNF683, MLC1, GRAP2, CH25H, CKB, IL12RB2, SLC6A6, CFB, NCAM1, EVI2B, FRMD4B, KIR2DS4, FCMR, CD69, LRRC2, CTSA, CSF2, SYTL2, KLRD1, SHISAL1, KIR3DL2, ZMAT4, CD99, KCNA3, MATK, CCR1, HLA-DQB1, LDLRAP1, RGL4, RIC3, KIR2DL2, KRT81, CSF1R, ZYX, FCGR3A, STMN1, WIPF3, RBPJ, GZMK, HECTD4, HLA-DRB1, SIGLEC7, CITED2, RASA3, LZTS1, APBA2, CRIP2, CD9, COTL1, EPDR1, PLXNC1, FGR, BCAR3, NCALD, SLC25A4, CST7, TMEM176B, KLK8, GCNT1, DSC2, TSHZ2, GZMM, CD247, TNFRSF10D, NCR1, CNN2, CMTM7, AOAH, POLD1, KIAA1671, GPR141, S100A6, CCL4, MSMO1, S100A4, PAPOLB, SPTSSB, ATP1B3, LGALS3, IL2RB, MPEG1, SAMSN1, CTLA4, LRP5, RABAC1, IGFBP3, KIR3DL1, IL15, NDFIP2, KIR2DS2, CPNE7, KIR2DL3, ID2, TC2N, CCR7, GZMH, KIR2DL4, SPP1, KIR2DS3, CAST, MYO10, CD93, TEF, IFNG, COXFA4L3, B4GALT6, IL18RAP, HSPA1B, LDLRAD4, XCL1, CD200R1L, CD6, AVIL, TUSC2, KIR2DL5A, MAPK12, FBXO32, LPCAT4, CAPN2, CHST12, PELO, YARS1, MR1, KLRC1, KIR2DL1, STYK1, TYROBP, CD160, CD96, CD55, PTGDR, IL2RA, CDH17, IKZF3, F2RL2, CCL5, CEACAM16, CCDC167, SCN1B, CDKN1A, GZMB, CX3CR1, CACNA1I, CD3D, TNFSF11, P2RY11, EPYC, CMTM8, CD244, CDKL2, PODNL1, PLAC8, PBK, PLEK, S1PR5, ACP3, GPR68, B4GALT7, ITGB2, C1orf21, TENT5C, ADAM8, RGS1, KIF21A, CD82, IL1B, CD4, AP3M2, CD44, STOX2, DUSP2, SH2D1A, IL7R, ZC3H12D, NIBAN1, SPRY2, TBC1D4, CEP290, SERINC1, GIPC2, IFITM1, SEMA6D, ACSL6, ANK3, TGFBR3, DDIT4, MAFF, PERP, SUOX, DAPK2, IFI27L2, GPR183, ALOX5AP, RGS2, ITGA1, CXCR3, MAL, PTGS1, RAB29, EPHA1, SYNPO2, MYBL1, ITGA2, RGS16, VIPR2, KLRC4, JAG1, HCK, TPRG1, MYLK, HLA-DMA, DUSP4, CD300A, NCR2, PASK, CD14, PALM3, IL6R, APOE, PDCD1, HLA-DRB5, HVCN1, CD8B, PTPN12, CAMK4, ADGRG3, PMEPA1, KLRB1, FGFBP2, SLC27A6, ITGAM, FILIP1, LIM2, ATXN7L1, ITGAE
Column: mmc3.xlsx-Table_S1-Unnamed_1

Genes (27): FOSB, TUBA1A, KLF6, HSPA1A, JUNB, MYADM, EGR1, ANKRD37, NR4A2, SERTAD1, HSP90AA1, LMNA, CSRNP1, NEU1, JUN, ZFP36, DNAJB1, TOB1, IER2, BTG2, DUSP1, ATF3, PPP1R15A, NR4A1, FOS, UBE2S, AREG
Column: mmc3.xlsx-Table_S2-Resident_and_exhausted_markers_for_bulk_data_analysis

Genes (24): CARD16, ENTPD1, CD247, GZMB, IL32, TNFRSF1B, ARPC2, DUSP4, ARHGDIB, CD7, BATF, SH2D2A, BIRC3, LAYN, GZMA, LSP1, MT1E, TIGIT, GNLY, TYROBP, SYTL3, SPOCK2, HLA-C, TNFRSF18
Column: mmc3.xlsx-Table_S2-Unnamed_1

Genes (26): ZNF331, XCL2, CCL4, KLRD1, IFNG, CD69, PNRC1, CXCR4, PTGER4, EZR, GADD45B, RPS29, GZMH, CCL4L2, TUBA4A, XCL1, NR4A3, CTSW, CD8A, ADGRE5, HOPX, SLC2A3, TNFSF9, SCML4, CD8B, HSPA6
Column: mmc3.xlsx-Table_S2-Unnamed_2

Genes (44): TBC1D4, CTLA4, ARID5B, LAIR2, IGFLR1, CTSB, MAF, ICOS, LTB, NDUFV2, RHOG, CCR6, DUSP16, PELI1, CD59, CTSC, ACP5, CD27, EPSTI1, TNFRSF4, CD28, TNFRSF9, DNPH1, UCP2, HTATIP2, PHTF2, CD4, SELL, SNX9, CXCR6, GALM, JAK1, S100A4, CNIH1, TNFRSF25, RHBDD2, STING1, IL2RA, CORO1B, STAM, HNRNPLL, GBP2, GNA15, ARPC1B
Column: mmc3.xlsx-Table_S2-Unnamed_3

Genes (139): ARF4, KIT, PPP1R15B, HPGDS, FCER1A, MLPH, POLR1F, CKS2, SERINC1, LAPTM4A, CHORDC1, LAPTM5, CHMP1B, PTGS1, GMPR, SGK1, LCP2, ANXA1, SRGN, RGS13, AHR, RASGEF1B, CD9, WSB1, ELL2, RALGAPA1, GLUL, STX3, DDIT3, TNIK, HS3ST1, ASAH1, CXCL16, CLK1, ZFAND5, CCNI, FER, IRS2, CD68, RGS2, CALB2, PPP1R10, EIF4A3, CLU, CLCN3, HSPA9, BRD2, LAT2, GNPTAB, CD44, SEMA4A, RLF, SMYD3, FAM53C, EGR3, SBDS, RAB7A, NFKBIZ, ALOX5, CD55, ANKRD28, LYN, TPSAB1, DNAJB9, SKIL, CITED2, DNAJA1, SIGLEC6, ZC3HAV1, EIF5, AMD1, CCNL1, DUSP10, NEDD9, WDR45B, RGS1, CPA3, HEXIM1, KLRG1, DNAJB6, VWA5A, DNAJB4, PTGES3, IL33R, FCER1G, DLC1, MLF1, MITF, LTC4S, RTN4, IL18, DEDD2, GTF2B, KLF4, SLC18A2, DYNLL1, TIPARP, HSPH1, ARHGAP18, BNIP3L, RHOH, HES1, CD37, PNP, ARL5B, RGS10, INTS6, ACER3, TSC22D1, ANXA4, GPR65, GALC, SNAP23, SLC45A3, SLC1A5, VAT1, SQSTM1, TPSB2, PER1, SRSF5, ELF1, PHACTR1, SDCBP, ADRB2, CPM, IFRD1, MS4A2, CPEB4, TESPA1, RBKS, YPEL5, PCF11, AZIN1, TRA2B, LMO4, ZFAND2A, SRSF7, TSC22D2, GCSAML
Column: mmc3.xlsx-Table_S2-Unnamed_4

Genes (98): MAP3K8, HLA-DRA, HLA-DQA1, SEC61B, SEC11C, PLAAT4, IFITM2, KRTCAP2, TPM4, BAX, IL7R, LDLRAD4, COX6B1, COX5A, SNRPE, SNRPF, RGCC, RPL36, CD53, PTPRCAP, MRPL41, EEF1D, WDR83OS, OCIAD2, SEC61G, ATOX1, SNRPD1, HINT1, TXN, EML4, FNBP1, FKBP1A, GYPC, PSMB8, CD3E, PARK7, NICOL1, CD3D, IFITM1, GMFG, NDUFC2, LIMD2, PRDX2, NDUFA13, ANAPC11, CRIP1, PSMB3, FYN, PSMA6, PPP4C, HMGB1, LSM7, FABP5, COX6C, MT1X, TOMM5, ECH1, ISG20, SNRPG, NDUFA11, HLA-F, COTL1, RAD21, PPM1G, CCL5, NDUFB2, CST7, PSMB9, S100A11, SERF2, GNG5, CD74, H2AZ2, NDUFS5, TNIP1, POLR2L, RNF213, SIVA1, GUK1, NKG7, PPP1CA, ERH, UQCR11, CFL1, MYDGF, PSMB1, HLA-DRB1, NDUFA3, COX14, NHP2, CORO1A, TIMM8B, COX7A2, VOPP1, LY6E, IFITM3, HCST, HLA-DPB1
Column: mmc3.xlsx-Table_S2-Unnamed_5

Paper: PMC10955202
